Source: Rummagene, which extracts columns of genes from supplementary tables. Genes are given as human symbols even where the study used another organism, and not in the table's order.

Genes (5): DDR1, GAPDH, HMBS, HPRT1, SDHA
Column: 1476-4598-9-227.nxml--Gene

Paper: PMC2939569
